Source: Rummagene, which extracts columns of genes from supplementary tables. Genes are given as human symbols even where the study used another organism, and not in the table's order.

Genes (11): LSM5, ATR, PIK3R1, NVL, POLR2I, LCN2, NTRK3, SNRPD1, NSD1, ARNT2, PANK4
Column: 41598_2024_80603_MOESM3_ESM.xlsx-positive_correlation-pert_iname

Paper: PMC11685409
